Paper: PMC3183091 (part 1 of 2)
Gene lists read by software from the paper's tables and supplementary files (Rummagene). Names were converted to human gene symbols, whatever the organism studied; row order is not kept.

Column: pgen.1002309.s012.xlsx-miR96_tars_donw_in_both_S-symbol
Caption: provided a comprehensive list of putative targets of miR-96 in inner ear sensory epithelia (**Table S6**)  List of miR-96 putative targets.(XLSX)  Click here for additional data file
Genes (96): ABCG2, MSN, SLC6A6, TACC1, SNAI2, WIPF1, MAF, CEP55, CSF1, MAPK11, MEF2C, TRAF5, BTBD3, SH3PXD2B, CYP1B1, TRIP13, MAOA, CYTH3, TMTC2, CORO1C, CD34, PPM1F, EPHA3, PRDM1, ARHGEF3, NID1, PRC1, PHLDB2, ABAT, ANTXR2, CHST1, CCND2, RAC1, KCTD12, SLC39A10, ADGRA2, SLC1A2, GNG12, SHC1, TMEM119, PALMD, ABCA1, SH3GLB1, LAMC1, PDE7B, TCF19, SAMD5, TNFSF12-TNFSF13, TBC1D2B, ARHGEF7, ATAD2, LRP4, ARHGAP29, KCNA1, NR2F2, RHOB, KIF23, NDRG1, SLCO2B1, ESYT1, CALCRL, RECK, PFN1, FOXC1, CARD6, TGFBR3, NCAM1, ENTPD1, RSU1, TGFBI, RASSF2, EPAS1, BOK, RASA3, ABLIM1, THBS2, MAP4K4, COL23A1, NRROS, TLN1, PROCR, CD248, ANGPT2, DLC1, FOXF2, GNB4, REEP1, ADRA2A, PRPF4, ITGA2, NR5A2, TOPBP1, TBX18, DOCK1, TNFRSF1A, CAVIN2

Column: pgen.1002309.s011.xlsx-Vb_markers-symbol
Caption: which were identified by our trasncriptomic analysis (see Materials and Methods, Figure S4 and **Table S5**)  Cell type–specific markers.(XLSX)  Click here for additional data file
Genes (5): GRP, GJA5, SYT15, SERPINB9, ESM1

Column: pgen.1002309.s011.xlsx-Vm_markers-symbol
Caption: which were identified by our trasncriptomic analysis (see Materials and Methods, Figure S4 and **Table S5**)  Cell type–specific markers.(XLSX)  Click here for additional data file
Genes (34): ADRA2A, SLC7A11, SLC13A4, LAMA1, WIF1, GLRB, ITIH2, NUPR1, SRPX2, NPY1R, SPSB4, CNTN6, BNC2, TPD52L1, COL6A1, SLC6A1, COL6A2, WNT5A, TAFA4, RBP4, ZIC1, RXFP3, PKIB, LPL, GALNT2, COCH, NELL1, ASGR1, AMIGO2, SALL4, SYNPR, ABCA9, RANBP3L, PLCXD3

Column: pgen.1002309.s011.xlsx-Vs_markers-symbol
Caption: which were identified by our trasncriptomic analysis (see Materials and Methods, Figure S4 and **Table S5**)  Cell type–specific markers.(XLSX)  Click here for additional data file
Genes (81): SORBS2, BRIP1, BSND, FNDC7, GOLGA8A, CHRNA4, CD164L2, LPAR4, KCNE1, VIT, CSPG5, OTOF, CXCL14, ST8SIA2, PROM2, CABP2, ACBD7, DNAH5, PAX2, PLXNA4, DYNLRB2, ODAD4, ELMOD1, CLDN22, NOX3, ITPRIPL2, CDON, DNAJC5B, SOD3, BPIFB3, SLC6A14, KRT7, WFDC12, PYY, ADCY2, SLC17A8, LRRC27, GPX3, WNT3, USH1C, SLC17A6, GREM1, ZPLD1, ANPEP, XIRP2, HOPX, MEIS2, RSPH1, THSD4, GPX2, GFI1, VNN1, ESRRB, KRT23, ENPEP, LTBP1, CFAP52, SLC14A1, KRT18, TEKT1, ALDH1A1, THSD7B, CRTAC1, LRRN1, OCM, CHDH, LRTM2, MLF1, PPP2R2B, DLK2, SFRP5, CAPSL, CIB3, MYO1B, AGR3, PCDH20, TACR3, GALNT3, FANK1, S100A1, CHST5

Column: pgen.1002309.s011.xlsx-Cm_markers-symbol
Caption: which were identified by our trasncriptomic analysis (see Materials and Methods, Figure S4 and **Table S5**)  Cell type–specific markers.(XLSX)  Click here for additional data file
Genes (13): ITLN1, NKX6-1, EBF2, CDH6, GATA2, HTR1B, CDH18, MMP16, EFEMP1, CRYM, PCSK2, FN1, MME

Column: pgen.1002309.s011.xlsx-Cs_markers-symbol
Caption: which were identified by our trasncriptomic analysis (see Materials and Methods, Figure S4 and **Table S5**)  Cell type–specific markers.(XLSX)  Click here for additional data file
Genes (76): CCND2, ITGB6, CDK19, UCHL1, GALM, IGF1, JAM2, ISL1, PCOLCE2, ZDHHC14, EFHD1, KDSR, TGFBR3, SLC12A2, SLC35F3, SH3BGRL2, CDH4, NPTX2, RSPO2, TGFB2, LYPD2, IFITM3, TECTA, MUC15, SLC44A4, CLIC6, SOBP, LHFPL2, MSC, GSTA3, ATP6V1B1, SLC6A15, CRABP1, SLC24A3, CYP26B1, RNASE1, PKP4, LYPD6B, MCTP1, PAPSS2, RHPN2, THRB, GALNT7, ISL2, ADAMTS4, DAAM1, IGFBP4, AKAP12, PLA2G4A, LMO3, SNAP91, FOXG1, CEMIP2, ABCG5, BCL2, FMN1, TSPAN8, MYO5B, PAPPA2, MATN1, SPOCK1, CALD1, TMEM132C, ADGRG2, RABGAP1L, LRP2, EPYC, SPINK5, ANO1, NR2E1, FSCN1, P4HA3, PROS1, SUN2, MCM5, GATA3

Column: pgen.1002309.s011.xlsx-M_markers-symbol
Caption: which were identified by our trasncriptomic analysis (see Materials and Methods, Figure S4 and **Table S5**)  Cell type–specific markers.(XLSX)  Click here for additional data file
Genes (59): PCCA, ZFHX4, FOXC2, CNTN3, KCTD12, SCHIP1, GDF10, LOX, FOXD1, VCAM1, PAM, VSTM2A, PRRX1, TRIM25, UNC5D, OTOR, AARD, PTN, ADAMTS12, MTERF4, OSR2, RANBP3L, MCAM, EMILIN2, DDR2, EFEMP1, GSG1L, IGDCC4, SERTAD4, ITGA10, ST3GAL5, TBX18, CYP1B1, ETV1, HOXA2, NBL1, NOTCH1, MKX, LYPD6, ANXA2, POU3F4, LRP1, COL26A1, TGFBI, SLC1A2, SPATA13, KCNK2, TWIST1, SLC1A3, SLC30A10, MAL, AXIN2, MLLT3, ITGA6, ARHGAP28, COL8A2, PDGFRA, FLNB, REPS2

Column: pgen.1002309.s011.xlsx-B_markers-symbol
Caption: which were identified by our trasncriptomic analysis (see Materials and Methods, Figure S4 and **Table S5**)  Cell type–specific markers.(XLSX)  Click here for additional data file
Genes (296): ACOT1, TMSB10, DOCK9, SLC3A2, MSN, BEX4, LY6S, SESN3, ARNT2, APLNR, HDGFL3, SH2D3C, STAP2, ACER2, IRS1, SLC7A1, IGFBP7, SLC30A1, GIMAP1, ARHGAP25, WASF1, TAGLN2, MFGE8, GNG11, TRPM3, CYYR1, RASGRP3, SATB1, ADGRL3, GRAP, FLRT3, ABCG2, GIMAP5, ACVRL1, TNS3, ECE1, CALCRL, FLVCR2, DOCK7, LGALS9, GNGT2, ANKRD37, HMGN3, MMRN2, ADGRL4, GJA4, TRIM47, SH3BGRL3, PSMB9, PRDM1, PPP1R13B, ST8SIA4, PROCR, CD93, SLC39A10, PRKD2, ITGA5, KDR, GIMAP6, SQOR, GPX8, EFR3B, LCP1, FGD5, SHISA2, HEG1, GAS1, HHEX, GNAI2, FZD7, PALMD, IFI44, CLDN5, MAPK11, BCL6B, PTGIS, SCARF1, SNRK, EPAS1, MECOM, ELOVL4, NR5A2, HOXD8, TMEM184C, LMO2, RBP1, PRKCH, ELK3, PLVAP, SLCO2B1, CRACR2B, COL11A1, ZFP69, CD40, ROBO4, TIE1, SBK1, TPM4, SLC2A1, ETS1, TIMP2, GPC1, PEG3, NOVA2, LRRN1, LRP12, GPT2, DOK4, CNN2, ARHGAP18, ESAM, DKK3, NHERF1, CCDC85B, PXYLP1, NOTCH4, PDE2A, PPP1R16B, ZNF219, LRRFIP1, ATP10D, FAT1, ERG, VSIG2, COL9A2, LGR4, EMP1, PCP4L1, TAL1, PTPRG, PIK3R6, SRGAP3, CERCAM, CD63, HSPA12B, PTPRB, CACNA2D1, PCBP4, DLL4, GOLM1, S1PR1, ABI3, PCDH17, TMEM154, SLC39A8, ENTPD1, ICAM2, SHE, NRP1, CLIP3, SOX17, LXN, ATP1B2, KLHL13, ADH1A, CASP8, PEX11A, SLC6A6, ESM1, ACKR5, IGSF3, MAOA, GPC3, PCDH1, RBMS3, TMSB4X, TMEM117, AOC3, ARHGEF2, GSTA4, APLN, KANK3, CDC42EP2, PCDH12, NLGN2, SLFN5, CDIPT, ARRB1, ACSL3, RNF125, EFNA1, MFNG, CTSA, FLT4, CKB, RGS3, TM4SF1, EGFL7, COL9A3, TCP11L1, TMEM204, CAV1, SPOCK2, CYFIP2, COL15A1, NIBAN2, KCTD17, CD8B, HLX, GCH1, SDC2, SOX18, ALCAM, ETS2, LRG1, FXYD5, GIMAP4, PLK2, NACC2, OSTF1, FLI1, DTX3L, FMNL3, SEPTIN4, RALB, LY6E, MAP4K2, SEMA7A, KIF26A, HPRT1, USHBP1, ENO2, LMAN2L, PTN, LRP1, KIF5C, FLT1, SOX7, BMPR1A, ST3GAL6, CD34, RBP7, SEMA4B, PTP4A3, MYL4, TNFSF10, MAPK8IP1, RTP4, EXOC3L1, NRROS, B3GNT3, CAVIN1, KLHL6, ENG, RAB11FIP5, NDRG2, ARAP3, PARVB, MYO10, RCN1, TRIM2, SLC38A5, SEMA6A, COL16A1, P2RY1, EFS, LNX2, RASSF3, PECAM1, COL4A2, CDH5, DYSF, ASB4, APH1B, TPBG, THSD1, ARHGAP27, RIPPLY3, MKNK2, TNFAIP1, BEX1, HDAC7, TEK, PKN3, ALDH2, LRP10, SNX24, PPM1F, VAMP5, VWF, ITM2A, SIPA1, TPST2, ARHGEF15, ADGRF5, NHERF2, SEMA5B, ANXA3, TM6SF1, CLEC1A, SAMD14, TENM4, RASIP1, PLXND1, RAMP2, ADAMTSL2

Column: pgen.1002309.s011.xlsx-N_markers-symbol
Caption: which were identified by our trasncriptomic analysis (see Materials and Methods, Figure S4 and **Table S5**)  Cell type–specific markers.(XLSX)  Click here for additional data file
Genes (94): SPECC1, TMC7, DHH, S100A4, ART3, VAT1L, DBI, EGFL8, ERBB3, TEAD1, LMTK1, S100A6, SHC4, CDH19, BCAS1, PROS1, FARP2, TOX3, DHRS2, KCNA6, FABP7, SEMA3B, RETREG1, MPZ, MMP17, CNP, MBP, GAS2L3, KIAA1217, GALNT17, CUEDC2, TMEM51, NTNG1, IGSF11, MEGF9, PTPRZ1, MMD2, NPR3, GALNT6, LGI4, DAG1, BZW2, PGM5, SORBS1, KCNA2, ITGB8, ZEB2, EDNRB, INSC, PLEKHA4, FAM131A, CAPN5, DEPDC7, RASA3, AFAP1L2, SPARCL1, STARD13, ITGB3, COL23A1, MEGF10, RAP2A, KANK4, MICAL1, KCNJ10, CDH20, FOXD3, NCAM1, SCAMP5, FBXO7, CHST3, SAMD5, ANK3, MRPL19, SH3GL3, GJE1, SOSTDC1, CTNNAL1, SLC35F1, AFDN, PLP1, GRIK2, HSPA12A, ACSS1, METRN, ADAM23, UGT1A10, GAS7, HSPB8, SLITRK1, ZHX3, MYO6, EBF3, NHSL1, PDLIM4

Column: pgen.1002309.s011.xlsx-S_markers-symbol
Caption: which were identified by our trasncriptomic analysis (see Materials and Methods, Figure S4 and **Table S5**)  Cell type–specific markers.(XLSX)  Click here for additional data file
Genes (143): SMTNL2, SALL3, LMX1A, FBP2, OVOL2, UBASH3B, OTOG, F2RL1, WNT7B, ETS1, RHOJ, CRTAP, CDH4, ATP1B1, PTGDS, WFDC2, PPL, TSPAN33, SLC22A3, CNRIP1, ISL1, CHRNG, OTOA, VMO1, KRT8, ESRP1, USH1C, LLGL2, STXBP2, NEURL1, AGR3, ADGRA2, PGAM2, RASSF4, TMOD1, PRSS8, RBM47, NRP1, MYO5B, MAL2, EMX2, CD24, CLDN7, BEX4, RNASE4, PROS1, RLBP1, LPAR4, ZEB1, FGF10, CDKL2, SMPX, AP1S3, LRP2, ADAMTS19, MARVELD3, TMPRSS3, CNMD, CLDN3, WWC1, EPHA1, GAS2, S100A1, PLSCR2, OTX2, KIRREL3, CLDN23, TECTA, SOX21, SMOC1, WIPF1, RAB15, NID1, TIMELESS, CGN, GYPC, CLDN8, PADI2, KRT18, GNB4, ALDOC, LMO7, CLDN9, RAB25, SLC27A2, CDS1, WNT7A, SFRP1, CES3, DLC1, MELTF, ILDR1, KCNK1, RSPO2, SPOCK1, CDC50B, CLXN, CALML4, RORC, SPINT2, ST14, RHPN2, SSX2IP, CLDN6, TECTB, EPCAM, KRT19, TNK1, RNASE1, VWA2, MANBA, FBXO2, PKP3, RIPK4, PERP, FAM107A, GAD1, NID2, GRHL2, CAPSL, PROX1, SPINT1, TSPAN8, ELL3, RSPH1, PCYT1B, PRR15, RASEF, CNTN1, FBXO32, SLC44A3, GRB7, INHBA, DAPL1, GPC1, PKD2L1, PLCH1, OC90, SLC15A2, BNIPL, FGFRL1, LAMC2, CDO1

Column: pgen.1002309.s010.xlsx-mRNA_data_actual_expression_val-probeid; pgen.1002309.s010.xlsx-Differentially_exp_in_M7-probeid; pgen.1002309.s010.xlsx-mRNA_data_anova_results_filtere-probeid
Caption: candidate genes that are connected to known deafness genes by the protein-protein interaction network (**Table S4**)  Cell type–specific mRNA expression levels of genes that map to uncloned deafness loci.(XLSX)  Click here for additional data file
Genes (358): SCHIP1, LRP2, CTSH, PKP4, PDGFRL, GM2A, GFRA2, PHLDB2, MRPS11, SEMA3B, ITPRID2, IGFBP7, PFN2, DAPL1, STK38L, SV2B, PCBP4, ZIC1, CAPG, CHST10, BBS4, LMO3, IGSF11, SPSB4, FAP, S1PR2, TM4SF1, NMI, ATP1B1, BMX, AFAP1L1, PLXND1, ATP1B3, HOPX, PEX11A, NEK4, GPX3, ANXA6, ITGA6, CTNNA2, BMP7, DLGAP1, RAB36, CRABP1, FRMD4B, ROBO2, DBI, LONRF2, DYRK2, IRF9, LRIG1, LPL, MRPL19, ARHGEF3, ADAM17, FMNL2, ST3GAL5, WNT5A, CDC50B, TRIM13, BCAS1, PTGDS, NFATC4, CD200, TPST2, ROBO1, ADAMTSL1, MME, MPZL1, EGFL7, ANPEP, LRRC4C, PCDH1, GAP43, ADGRL3, B3GALT1, APOLD1, MLF1, P2RY12, PPM1L, HDAC3, PDGFRB, VAMP5, SYNPR, ATXN1, RERG, KIF26B, OTX2, SLC15A2, ARL6IP5, LXN, ARAP3, RAPGEF4, RBP1, PRRX1, TMEM39A, CERS6, RRM2, MAL, HAPLN3, MBOAT1, SPARC, VWC2, PLOD2, IL17RB, KCNA2, MMP11, PROS1, CAB39L, RASAL2, VSTM2A, COBLL1, PARP14, FAIM, LAMB2, PGAM2, PCDH20, CP, PKM, RGMA, RLBP1, FSTL1, SLC35F5, CAV1, CHDH, GLI3, GLT8D1, GUSB, KCNJ8, GRB10, PCOLCE2, EDN1, SLCO1C1, REEP1, PTPN18, AEBP1, ADGRG2, ID4, JAM3, ARHGDIB, LSAMP, RAI2, DPYSL3, FIGN, IL1R1, FLNB, PACRG, GALNT3, TANC1, RNASEH2A, CCDC80, VAMP8, PLEKHG3, PLCH1, DAAM1, PDE1A, CXCR4, ICAM1, ITGA4, VGLL3, ABHD14B, AUTS2, GPD2, NOTCH1, GYPC, ITPR2, PXYLP1, DLC1, SPC25, SEPTIN10, NFE2L2, SLCO3A1, CHST2, COL8A1, ST8SIA2, CAV2, MAP4K4, SCCPDH, ITGB6, RHOJ, COBL, CKAP2, WIF1, LYPD6, FES, PTPRZ1, MBOAT2, HEG1, PRC1, ZPLD1, SLC1A2, REPS2, FJX1, UACA, B4GALT4, LINGO1, GRIP1, ITGB5, SLC26A4, SEMA3F, CNMD, EPHA3, DLX2, INHBA, ARNT2, PDZRN3, IGFBP3, GNAI2, P2RY1, AMIGO1, NHS, RTN1, ATP2C1, MCM2, EMP1, LARP6, SMARCA5, GRK3, ISL2, PCCB, AURKA, TSPAN12, GATA2, GRB14, PSIP1, CSPG4, LMX1A, GRAMD1C, IL17RD, GPR155, NOSTRIN, STAB1, CSF1, ABHD2, LRRTM2, TM7SF3, RPRM, CLDN5, MRPL4, QKI, LDLRAD3, MGST3, DPT, STK32A, SPINK5, NRARP, ANGPT2, SMAD5, DRAM2, PTPRG, ZEB2, FKBP7, PSPH, MGST1, ZDHHC21, MCM6, HEBP1, SIL1, STX6, GAD1, RABGAP1L, ID2, RALGPS2, SLCO2A1, NCAPH, THSD1, EMILIN2, TNS3, RCSD1, NEO1, BNC2, PRKCH, DLX1, ST3GAL6, SEMA5B, NFIX, SEMA3G, ACER2, CYBRD1, THSD7B, LYPD1, GPM6B, MLLT3, SOX5, EPHB1, RCN2, PTX3, TWF2, LIMS1, LMAN2L, XIRP2, DAG1, UPP1, SIX1, SLC25A36, MFGE8, PAPPA2, SH3TC2, PDK1, TPST1, ATOX1, PDIA5, TOPBP1, PCDH12, NME7, CXCL14, HOXD8, UAP1L1, SMPX, RNF149, FOXG1, IAH1, DTX3L, IQGAP1, MGP, TGFBI, LPAR6, RASSF3, PTPRS, EPDR1, IFT80, SOAT1, ILDR1, CNTN3, WIPF1, CYP11A1, SP5, FRZB, ALCAM, PLEKHA5, UBA7, NME5, NTRK3, TBC1D2B, MYLK, SEMA4B, SH3GL2, FHL2, THSD4, PCDH17, RALB, LIMS2, PIK3CB, SEMA7A, CAMK2B, SGPP1, PPM1F, WWTR1, DUSP16, RND3, VAMP4, CIB2, ADCY4, LOXL1, KDR, LRRC49, HELB, SCAMP5

Column: pgen.1002309.s008.xlsx-cls_kmeans_geneids-symbol
Caption: title indicates the cluster number and the number of probes assigned to the cluster. **Table S2**  Cluster analysis of all differentially expressed genes.(XLSX)  Click here for additional data file
Genes (2244): TMEM154, EDNRA, ECE1, NOX3, ACSL5, MACROD1, MDGA1, NTRK3, TNC, NUP210, CHST2, FADS1, RAB3IP, NR1I4, RGL1, INSC, MYH10, CHST10, LITAF, GALNT17, RAB30, MBP, IRS1, GBP6, CYTH3, IGFBP3, COL6A1, ANXA6, LEF1, EMID1, ACSL4, TGFBR2, REPS2, POU2AF1, SOD3, ITGB8, ADAM15, EML4, CLIC1, WNT5A, VAMP3, TMEM100, IPO13, OTOG, KCNA2, PPL, UAP1L1, GFRA2, INCENP, STX3, TMEM123, NBL1, UACA, TPD52, SNRK, H4C9, RHOU, DYNLRB2, COL3A1, P4HA2, DEGS1, ALCAM, B2M, IRF9, H2AC15, CHSY1, PCSK2, WNK2, ADRA2C, RRM2, SEPTIN10, SCARB2, NAALAD2, ELOVL4, APOLD1, GLRB, PON3, LRP1, NEDD4L, CDCA8, BPIFC, FSCN1, GNG11, MEIS2, GAD1, EPHA3, PPA2, EPHB1, LRRC8C, ERAP1, ID2, PGAM2, ABLIM1, RAB31, ATP2B2, SEMA3C, EYA1, DOCK7, STT3A, H4C4, LRRC8A, F2R, PALLD, DCLK3, TAS1R3, KCNA6, DLX5, RNPEPL1, ACKR5, MANBA, AKAP12, SPECC1, ITGB3, ACBD7, PLOD2, COL23A1, FMNL3, CRELD2, CDH1, MVP, MMRN1, H3C1, MMP16, SEPTIN11, AXL, CHRNG, CILK1, RAB3A, GJA4, IFNLR1, LAMA1, ITIH2, MFAP2, EEF1A2, SEMA5B, SHISA5, NDRG1, VPS37B, POU3F4, CLEC3B, PRRX1, EMCN, ARHGEF5, CPEB2, RAB38, ALDH6A1, NDN, PRICKLE1, EHD4, NUPR1, PSPH, TNFRSF21, RBMS3, CNMD, MAGED2, PLCE1, CHST1, TTYH2, KIF23, CMTM5, LPAR4, PTPRD, PRMT8, FKBP14, CDKN1C, FKBP9, MRPS6, PCOLCE, CDC50B, RLBP1, CDH6, ORMDL3, TIE1, ARPC3, AFDN, PRX, NEURL1, JAM3, TMEM51, RNF144A, TIMP1, SPRY2, HACD3, MOCOS, TIAM1, EHBP1L1, SGPP1, GDPD5, LCP1, WWTR1, HEG1, CTSL, NAB1, SOX17, IRX5, ENC1, ZHX3, TPM2, L2HGDH, NECAP2, S100A13, COL9A2, GAL3ST1, MCF2L, SLC44A1, DDR2, TAL1, HPRT1, GDF10, SH3PXD2B, TCEA3, ENPP2, CRABP1, MID1IP1, ACOT1, ADAMTSL4, ARPC1A, KLHL4, TMOD1, ENPEP, AHNAK, CIB3, PCYT1B, PLPP1, CTNND2, GALNT2, NEGR1, HSF2, SLC44A4, FANK1, ERG, CGNL1, LMO3, PTPN13, MAL2, RBP1, ZEB1, PPP6R1, YWHAH, TCF7, HIP1, SEMA4B, DYSF, OLFML2A, MYL4, STK32A, CIB2, STXBP2, PAK3, ZDHHC21, DGKZ, ARHGAP25, MAPK8IP1, RRAS, LRRC27, LPAR6, HSPA12B, ARHGAP24, GRHL2, SNRPB2, MYH14, ABCD3, TPM1, LIFR, ADCY2, ABAT, CDT1, CACNA2D1, LRRC4, VWF, CLDN23, VAMP5, MATN1, ADIPOR2, CDC42EP2, TLCD5, KTI12, PPP2R2B, CPNE8, PITPNM2, OXCT1, ARHGEF2, NCAPG2, HMGB2, GATA3, TES, DCN, MSN, ALDH5A1, VIM, YPEL2, EMP1, HIGD1A, FLT4, ROBO4, SUSD4, PSMB9, TCEAL5, ZCWPW1, AXIN2, MAP4K2, PRKG1, SMOC1, MYLK, CES3, TOX, BNIPL, MYADM, PLEKHA4, KCNAB2, ANTXR1, SDC4, PLLP, EPDR1, CHST3, NUCB2, TNNT1, JAM2, RABGAP1L, SYNRG, GCHFR, ANXA11, GLI1, SORBS2, ELK4, MMP15, ANKFN1, EDN1, FOXQ1, SHC1, TBC1D9, CYB5R1, EPHA7, PLEKHG5, ZSWIM6, ARHGAP29, CDCA2, XTBD1, NOVA2, CDH18, DAPL1, OCM, LSS, FXYD1, CAPN6, PXN, MARVELD3, PIK3CB, CFAP52, THSD4, HLF, GUCY1A1, GFI1, SLC12A2, PICALM, H2BC21, MAP3K11, TLCD4, JAK3, STX6, OC90, PKP4, RASSF2, ATP2B1, BICC1, IGF2R, CD163, ELOVL1, GOLGA8A, SLC17A8, FZD10, CHAF1B, STK25, SLC22A3, BTG2, RASGRP3, SELENOP, MMP2, CARMIL1, F8A1, TRAF5, MKI67, ADAMTS19, CYB561, TMEM53, TWIST1, OTX2, ALAS2, NETO2, LYPD2, B3GNT2, CAPN5, FABP7, PTPN1, SH3RF1, SLC25A36, SLC1A2, ITM2A, VAMP4, RAP2A, VNN1, SLC27A6, TACC3, AFAP1L2, PKNOX2, SYT15, TLE1, SYPL1, SIX2, SERPINE2, CHRDL1, ANKRD37, MFAP4, SMOC2, GDF11, SPON2, COL5A1, STARD4, PKN3, DIABLO, VMO1, INHBA, RNF213, ST3GAL5, SIPA1L2, GDPD1, CAVIN3, CRACR2B, PCDH10, RTN1, FEN1, PPP1R1A, IRX2, DHRS2, KCNJ10, SLC7A7, CYBRD1, FLYWCH2, NOTCH4, RASL11B, GRIA3, EPCAM, RHOBTB1, SMARCA1, KDSR, SMTNL2, LMO4, PLSCR2, CHST7, PYGB, FSCN2, PTBP3, GALNT16, NEK4, ELMO1, MACROH2A2, SFRP1, CCN1, STARD13, ITGA1, CLIC4, OSBPL3, MCC, SERPINF1, LTBP4, TRIM25, MRPL4, FBXO5, BCAS1, ZKSCAN1, CD24, PRSS23, GIMAP4, GCNT2, DNER, CLDN4, KLK8, CLDN7, NME7, FUT4, CD109, SPRED2, MEGF6, PLEKHG2, PAK2, CTSH, AKTIP, PARVB, RASSF3, EGFLAM, RGS16, NCALD, PREPL, RANBP3L, OTOA, CRTAC1, OTOF, NCAPH, MAN1C1, BMPR1A, HAPLN3, FXYD3, SLC3A2, ISL2, TPD52L1, SGCD, H2AC20, PKP3, EMX2, MEGF10, SLC35F1, UPP1, ESPNL, NOX4, EFR3B, SP5, VCAN, DOCK6, ACTN4, CSNK1G3, NHERF1, RGS2, CKS2, HIC1, CARHSP1, CDKL2, RHOBTB3, EPHX2, ITGA4, DLC1, LAYN, PXYLP1, SLC39A10, SYTL4, BZW2, FBXO2, MTERF4, PCDH12, FXYD5, ZFHX3, CXADR, PTPRJ, MECOM, ATP1B3, LBR, IFITM1, P3H2, MOB1B, MGST1, ADH1A, TUFT1, FAT1, SULF1, FBLIM1, RGS5, ATP1B2, TIPIN, SPARC, ITGA10, ACTN1, LBH, SDC2, PDLIM1, ACER2, RPRML, COL4A1, PPARGC1A, ARFIP1, OGN, CRYM, KANK3, ATP1A1, STARD8, TNFAIP1, VAT1, MELTF, TPX2, KCNJ2, PRSS12, KDELR3, ARPC1B, HOPX, GRK3, IER3, SYDE1, TMEM132C, VSIG2, RCN1, SSBP4, CTSS, TSPAN5, KRT18, PKN1, TRIM13, SREBF1, OAT, LAMA2, ESRP1, CDH4, DPYSL5, ANXA3, KCTD10, NDRG4, RPRM, DYRK2, TFPI, GNB5, FLT1, FAT4, SNX1, GPT2, COBLL1, VWC2, TNFSF12-TNFSF13, PF4, FGD6, SWAP70, RCN2, ALDOC, CLDN6, ID4, SCN2B, SFXN1, TCEAL9, SLC46A3, KCNJ8, TXNDC5, IGF2, ADGRA2, TMEM39A, PTP4A3, NOSTRIN, TM4SF1, NCAPD2, CLCN3, SNAI3, CBR3, CLIC6, STMN1, MAOA, HS3ST3B1, HEPH, WFDC12, GRAMD1C, SYNPR, APLN, RBP4, MCOLN3, IAH1, CCDC28B, GPR37, SEMA3G, GNAI2, LLGL2, ADAM23, MTSS1, CRYAB, LRP11, CALB2, ANKRD50, TPST2, ITIH5, GNA11, NFE2L2, LYPD1, ARL6IP5, MRPL19, ARHGAP18, CAMK2B, DPYSL3, UGDH, RECK, PLK2, CXCL14, SPC25, SCRN1, SGPL1, TRERF1, LMO2, SOX18, NALCN, EFNA1, CPXM1, MUC15, GOLM1, PIK3R1, SCAMP1, TMEM134, GAA, SEMA3F, HPCA, OAZ2, BNC2, CASP8, GJB2, FKBP15, NMI, SIRT2, CCDC125, GRIK2, LONRF2, MYO5B, SEMA6A, PCP4, DAAM1, SLC44A3, CTSA, KRT19, PON2, GALNT10, PHACTR2, CIAPIN1, ERGIC1, ELL3, DNM1, USH1C, PPFIBP1, KIAA1217, IL33, FOXM1, SGO1, PDLIM4, OLFML3, ATAD2, TEAD4, NCAPG, TEKT1, PLA2G12A, DUSP16, IBTK, CCDC50, EBF2, VAV3, DTNA, EPHA1, DENND2A, PKD2L1, RALB, JOSD2, EPHB4, SLC38A5, PCDH18, CD9, NCAM2, PARD6G, BTBD3, GRIP1, CLSPN, ITGB5, MSI1, H2AC21, RHOB, PDE1A, KCNK2, GINS2, SLCO3A1, TSPAN14, NEBL, IGSF11, BBS4, LSM2, OSTF1, HMGA1, SNAP91, B4GALT5, PLA2G4A, GAS7, RAB36, SLC7A11, PRKAA2, ADAM9, COL11A1, C3AR1, AFAP1L1, PLEKHF2, TM6SF1, HSPA4L, PLXND1, GSTA3, PTGIS, SMARCD3, SIX1, ENTPD1, DAG1, TECTA, NPTN, P2RY6, SH3GL2, PIP5K1B, FIGN, PLK1, CSF1, MACF1, TRPM3, GGTA1, DAPK1, ARHGEF6, CD248, PDE2A, CCDC3, SLC24A3, TUBB6, NAP1L1, FZD3, GPR155, SPSB1, EIF2AK2, MCM4, CTSK, KCTD1, CHRNB1, MYOF, TCF19, FARP2, WNK4, CDCA3, CAV1, SPOCK2, LRRC8B, SUN2, PDE4DIP, KCNE4, ENPP1, SYP, ULBP1, CAV2, GRK5, NHS, TPM4, DOCK9, RNASE1, COL4A2, SH3GL3, SLFN5, WDFY1, GBP4, ITPR2, IGF2BP2, GRAP, NEDD9, CXCL12, COL5A2, ZNF219, ADD3, GMDS, LTBP3, IFITM3, CAMK4, HADHB, CDC42SE1, CNTN3, GNA14, DBI, H4C12, NPY, ANXA4, PLP1, UBE2E2, ADAMTS17, SLC6A8, ABCC4, PROCR, SV2B, H3C10, TSPAN18, CYP26B1, HDAC3, DLX1, ELF1, SOX5, UCHL1, LSR, LAMC2, HYCC1, GALM, FADS2, CNRIP1, DMRTA1, LYVE1, ADAMTS9, ELK3, PRKCH, SNTB1, MFNG, THSD7A, PRKCE, GPR173, SIRPA, C1QTNF9, LRIG1, KIF26A, NCAM1, SLC30A10, MYO6, B4GALT4, OCIAD2, ANGPT2, CYB5A, STX7, WNT7A, ARAP2, CD40, ARL4A, PCNA, SORBS1, DDX25, LRP10, PAPSS1, MED10, CCN2, PFN2, CYYR1, AHR, RASAL2, CRIM1, PADI2, B4GALNT4, FRMD4B, FGD5, PAK4, CCNYL1, TSPYL1, PACRG, PLEKHA1, CDH10, CADM3, PPM1L, SDC3, CCND2, HS2ST1, SMTN, CYP11A1, H3C4, PCDH9, MRPS11, SSC4D, NTN3, TWF2, H4C16, MTA2, MAP2K1, ETV1, LGALS1, LUM, NET1, FOXD3, S100A1, DNAH5, VEGFA, SLC27A1, MMP11, SKP1, SEMA3B, SLC40A1, TMEM44, CCNB1, IMPACT, USP20, SMAD3, LIG1, CDH3, LRP8, GCH1, DDR1, DRC3, DZIP1, TWIST2, SMARCA5, RAMP2, LY6E, HOMER2, EFNB2, LXN, GAP43, NTS, FOXC2, FBLN1, IL17RD, AOC3, SCHIP1, GPX3, TMIE, LRPAP1, DYNC2LI1, GPCPD1, SHE, SMARCD2, ST8SIA2, RNF5, GPD2, NME3, LMO1, FZD4, TTC28, CYP1B1, LRFN2, ABHD4, PLCXD3, S100A6, THRB, COCH, DNAI4, WASF1, FZD1, ITGBL1, SH3BGRL2, C1GALT1C1, MME, ADAMTS2, GAS2L3, DIP2B, MLLT3, TLL1, NLGN2, SLC13A4, P2RY12, EVPL, GALNT6, PROX1, TMSB4X, UNC13B, DSTN, POSTN, TPST1, NR5A2, PRR15, USHBP1, NEFM, NOD1, FZD6, DTX3L, ARRB1, SCD, RNFT2, PLXDC2, SLC1A4, SVOPL, SOX9, ANPEP, PCDH1, CPXM2, RORA, EBF3, LRP4, FBXO27, APOE, CALCRL, S100A11, ST6GAL1, TSPAN7, HMGCS2, IGFBP7, SLITRK1, TRIM47, MXRA8, CYB5R3, VTN, E2F2, CHST11, PEG3, SASH1, NEIL2, GJC1, CPQ, CTF1, ADCY4, PPP1R13B, NUSAP1, COL8A2, COL26A1, EPHB2, EMP3, HOXA2, TACC1, BTNL9, KNL1, CAPSL, CELSR1, TJP1, TBX3, S100B, ZFP36, TNFRSF1A, RSAD2, DYNLL2, STAU2, ITPKB, LYPLAL1, DOCK11, LMTK1, VSTM2A, VGLL3, NRP1, SESN3, ROBO1, SALL4, DOCK1, SCARA5, MAGED1, LIMD2, CAVIN1, WNT7B, TNS3, FSTL1, SSBP2, SALL3, ADAMTSL2, NRARP, KIF26B, FHL2, MFAP3L, LPGAT1, KANK2, KIF15, HSD3B7, SLC35F5, STON2, BCL7A, RNASE4, RNF125, DRAM2, MEGF9, SSU72, CDC20, CDO1, ACADSB, CORO1C, NOTCH1, ICAM2, SEPTIN9, MKNK2, CDK17, PIH1D2, LNX2, GALNT7, EFHD1, FNBP1L, SEC14L2, MDGA2, SCNN1B, LRP12, VWA1, LDB2, CNTNAP4, CHTF18, DDIT4, TTYH1, EDNRB, CLXN, FNDC7, RCSD1, OMD, HEY2, E2F1, ETV5, CAVIN2, BMPR2, PMP22, RIPK4, MYL9, PDE4B, MMD2, MCM3, RSPH1, CSPG4, RARB, LYPD6, GNG2, TCP11L1, PCP4L1, HEBP1, PCDH17, RAI2, ROBO2, CHST14, AGR3, APBB2, PCSK6, PNPLA6, EFEMP1, PTPRF, TIMP3, ARHGEF19, COL9A3, IFNAR2, CHDH, METRN, NRP2, DEPTOR, ERRFI1, HSPG2, GLCCI1, ST14, SH3GLB1, FNTA, CDON, CLEC14A, TGFBR3, EFS, DLX2, FEZ2, RFTN2, TSC22D3, FMN2, IGSF3, GJA5, EGFL7, BRI3BP, GLT8D1, ARL4C, DHFR, ARHGDIB, SOX2, ABCA3, HECTD2, H3C6, PPM1B, CMTM8, CCNA2, KAZALD1, PCOLCE2, PRC1, PRKD2, ABCG2, GHR, SCARB1, PPP1R16B, GRB7, SH3BGRL3, FHL1, OLFM1, TLN1, POP5, MAL, NID1, CNN2, LIMS2, H2AC4, NELL1, F2RL3, STXBP1, CAB39L, HHEX, PGM2L1, ELMOD1, TACR3, NOS3, P2RY1, MFSD2A, ZPLD1, H2AC13, NEO1, LMAN2, PLPP2, TGFB3, ADK, ODAD4, GIMAP1, COL2A1, GIMAP5, GPIHBP1, CD63, TOM1L1, CDC42EP3, LRRTM2, HLX, BEX3, WIF1, KIF11, FLRT3, HSPB8, H2AX, SCCPDH, FZD7, NPY1R, CLDN5, CREB3L4, ADRA2A, CLDN12, FRMD6, MCM6, CP, KPNA2, NEK1, SRGAP3, PAM, MEOX1, TOPBP1, PPM1F, AEBP1, COL18A1, ARL8A, THSD7B, CHAF1A, PDGFRB, JAK1, LARP6, FGFR2, ATP8B1, ECM1, H2AC12, OTOR, NHSL1, PDE7B, SNURF, NPR2, KDR, PAPSS2, CXCR4, MID2, FLI1, MFGE8, ANK3, MGST3, ELL2, COTL1, ALDH1A2, H2BC14, RBP7, GAMT, TNFSF10, LGR5, EGR2, MMRN2, CLDN3, LINGO1, BDH2, SH3TC2, H2BC9, FOXG1, FKBP7, ANXA2, APH1B, GPM6B, CUEDC2, UGT1A10, OCRL, SVEP1, SLC17A6, NFATC4, ERBB3, SFRP5, CASP4, MAGI3, NFKB2, SLC27A2, SLC38A4, GYPC, KRT8, SPINT2, ARNT2, LAMB2, CMBL, RASA3, TECTB, AQP11, TMC7, SLC7A1, SCARF1, RALGPS2, CD34, LRRN3, GSTA4, KLHL6, ABTB2, RAC1, PECAM1, BEX2, CARD6, RERG, TMTC2, GRIK1, ARHGEF15, CLDN22, IFITM2, CDCA7, GATM, NEFL, LAMA5, SLC6A1, PRPF4, RNASEH2A, RNF141, UGP2, THBD, POU6F1, ELOVL6, TIMP2, PAQR7, DHH, PKM, WDR1, GM2A, PSMB10, SYTL2, ASGR1, SLC30A1, LHFPL2, PRKAR2B, HDAC4, MBOAT1, LRG1, MCTP1, FEZ1, CSPG5, MYT1, GUCY1B1, REEP1, SNX10, KLHL26, OSR2, CCDC80, TMPRSS3, PCBP4, MDH1, PDIA5, H4C1, CDH5, CEP41, DLK2, CRABP2, B3GALT1, MICAL1, FBXO32, PALM, LOXL1, SCARA3, IFNAR1, ENPP5, LIMS1, HOOK1, TTC7A, MSC, PTPN12, PTPRQ, MMP17, KLHL2, CD151, CLDN19, RSU1, TBX18, LAPTM5, DLL4, GSTZ1, RNF149, ADGRA3, ITPR3, IL17RB, RTL6, COL6A2, COX7A1, PCDHGB4, GRB14, SAMHD1, COL6A3, ALDH2, CHST5, ESYT1, MGAT3, PROS1, THBS1, SEC14L1, PLPP6, MOSPD1, BGN, SPATA6, FMNL2, ARHGAP28, TAGLN2, SMAD5, CHRNA4, TACSTD2, BEX1, PRRG4, MYO1B, PLTP, ADGRL3, HS6ST2, NUAK2, SPTLC3, GPC4, LHFPL6, WIPF1, RASEF, ITM2B, ITGA6, INSR, SEMA6D, CCDC120, THSD1, CAMK2N1, CPA4, KLF7, RAPGEF3, STMN2, MGP, GJB6, PTPRZ1, WFDC2, PDGFA, PDZRN3, H1-5, GMNN, KRT23, RXFP3, S100A16, TSPAN17, MOXD1, PGRMC1, H1-1, KLF9, RAB15, RHOBTB2, TRIM36, UNC5D, SETD7, CSRP2, BMP7, FA2H, IRX3, NKD1, QKI, PTPRK, CDH20, RALY, SOX7, RSPO2, PTPRG, ATP1B1, IFT140, RNF145, VAMP8, CPE, KCNK1, ARHGAP27, AMIGO2, PRNP, FN1, BACH2, RHOC, ATG9B, WNT3, IFIT2, WWC1, EGR3, BMX, ATOX1, TNK1, ANK2, RBM47, SATB1, H2BC11, ESM1, MKX, GAS1, MCAM, TPCN1, PTX3, GAS2, TGFBI, ADGRG2, TSPAN12, ADAM17, MNS1, RND3, LY96, KCNAB3, ESPN, CRHBP, SNX24, GLI3, SOX11, DUSP6, SPON1, ADAMTS4, TULP1, ARHGEF3, GBP3, TSPAN2, H1-2, CST3, PDLIM5, ATF5, PRSS8, TMEM184A, ZNFX1, TIMELESS, CAP1, PKIB, SEMA3A, MAGEE1, UBASH3B, GPC1, IRS2, SULT1A1, SAMD14, PRDM4, ISL1, GAL3ST3, GPX2, PPIL6, IQGAP2, TOP2A, SLC66A2, ILDR1, PLEKHB1, HRC, ARMCX3, CLDN8, IGFBP5, TENM4, RAI14, NHERF2, CRELD1, GNB4, LIMK2, SIPA1L1, ARC, SMARCA2, NRROS, GMFG, DUSP14, ALDH3A1, P4HA3, KLHDC9, KIRREL3, ATP1A2, NPR3, PGM1, RAB34, BCL6B, TPBG, NOXO1, DIRAS2, SPINK5, ATG7, PSIP1, SLC6A15, ITPRID2, SPA17, SAMD9L, GGA2, SLC43A2, CRIP2, DAB2, NRCAM, ST3GAL4, EGFL8, PCGF5, DIXDC1, LMAN2L, PKD2, MLF1, CDS1, PRICKLE3, ST8SIA4, IFI30, NDRG2, FRZB, HSP90B1, ADAMTS12, LGALS9, SQOR, HTR1B, CLEC1A, CTNNAL1, FGFRL1, DPYSL4, CYGB, SPP1, ABCA9, PCCB, CDIPT, KYAT1, PALM2AKAP2, OCLN, TMEM184B, SLCO1C1, PLXNA4, DNAH11, SLC29A1, PIK3R3, SORCS2, GATA2, ITGB6, ANTXR2, NUDT4, TULP4, PRDM1, GPRIN3, FZD2, ATP10B, SPIRE1, EFNA5, NCEH1, ISCA1, SOX21, SLC35E3, ATP2C1, TNIK, APBB1, MIF, SLC39A8, TCEAL8, GCNT1, S1PR3, LRRC8D, LSAMP, ARPC4, F11R, BHLHE40, SPINT1, ENO2, UNC5C, HSPB6, PEG10, UBA7, EYA4, SCG5, SLITRK2, GSG1L, GRB10, TEAD1, NNAT, CHL1, ADGRG6, RTP4, UHRF1, VIT, COL16A1, GRP, LAMC1, GPRASP2, AMIGO1, ENG, NKAIN2, GLTP, MEF2C, GIMAP6, GABARAPL1, CFAP45, LGI1, DGKH, LOX, NME5, HTRA1, RRM1, ETS2, PBK, MYCL, ZNF423, CERCAM, CENPA, SEPTIN8, PLEKHH2, SLC39A6, CFH, NKX6-1, CEMIP2, TRIM16, SLC15A2, CCDC85B, GNGT2, ACSL3, SLCO2B1, MORN2, CGN, VASN, B3GNT3, ILK, APCDD1, TRAM2, RALYL, NPTX2, PAWR, CNTN6, DNAJC5B, SPATA13, DKK2, PEAR1, PAX2, STK38L, FES, PARP14, CD200, EPYC, BMP4, LARGE2, PAPPA2, ACOT9, PCCA, AURKB, SHISA2, CALD1, DAPK2, NTNG1, PKMYT1, PRDM16, DCT, SGO2, SEMA4F, TNFRSF19, GNB1, COLGALT2, KRTCAP3, NFIX, DYNLT2B, BBS2, ARHGEF9, CCN4, FOXC1, TSPAN33, CALML4, DYNLT3, LMO7, TNS2, PTPN18, ADGRL4, GJE1, TCF4, WSCD1, NES, PLPP3, CLCNKA, HDGFL3, DPT, PTN, ARRDC4, SYT1, UBL3, RBPMS, RRAGD, RAB11FIP5, NT5DC2, TTR, SPRED1, EHBP1, SERF1A, H2AC11, PDIA4, SLC16A13, FGF9, CLDN11, PEBP1, IGDCC4, CLSTN3, SERTAD4, TM7SF3, CASP7, IFI44, SERINC3, CHODL, S100A9, DENND3, PLAGL1, MDK, DUSP4, S100A4, TOX3, NID2, TDRKH, ITPR1, SERPINB9, H1-4, MATN4, PVALB, JAG1, CCND1, IGFBP4, SEPTIN4, EMILIN2, SSX2IP, STAB1, SLC2A1, SNED1, DYNC2H1, ASPM, TMEM119, P2RX7, PGM5, PEX11A, NCAN, FAP, TANC1, KIT, GPER1, DDOST, MPZL1, IER5L, CKB, ANXA1, FBXO7, LY6S, DENND2B, ETS1, AQP1, VWA2, FXYD6, GUSB, SPARCL1, CD164L2, MYO10, PDGFC, P2RX3, COBL, COL8A1, ATXN1, TMEM38B, MYH8, FBP2, LPL, TSPYL4, MREG, ST3GAL1, DSP, CYFIP2, AARD, BIRC5, PIM3, EFEMP2, SOBP, NRM, ST3GAL6, PFKL, DES, SDCBP, CNTN1, IRF6, GLUL, SLC14A1, KLHL13, CAPG, P3H3, MAPK11, HS3ST3A1, RHOV, PLEKHG1, FJX1, SI, SLC6A14, PTPRB, LRRC4C, SHD, EXOC3L1, TANC2, ADGRF5, TBC1D22A, MAP4K4, PLEKHA5, FKBP1A, DLG3, TEK, CTSF, AUTS2, CABP2, LGR4, TMEM167A, MBOAT2, TSPAN8, RASSF4, GNG10, KHDRBS3, ACSS1, PCDH20, PTPRS, DLGAP1, NR2F2, LTBP1, SRPX2, MRO, LRRFIP1, HOXD8, TMTC1, SERPING1, PPIC, LMX1A, CBARP, NRXN2, CNKSR1, CDH19, DAB2IP, RHOJ, PHYH, FAIM, COL4A5, NKD2, SLC35F3, SORCS3, MYO1E, LRRN1, SMAD1, ZEB2, SEMA7A, SOCS3, PDGFRL, PTGDS, ADAMTSL1, SOD1, XIRP2, NRN1, IGFBP2, MAST4, TMSB10, KCTD12, STAP2, EPAS1, MPZ, NIBAN1, SOSTDC1, PHLDB2, SH3BP4, PFN1, TSHZ2, MARVELD2, DPAGT1, HSPA12A, PRSS35, CTNNA2, DSE, BEX4, F2RL1, JAZF1, SLIT2, MAMDC2, BMPR1B, MIDN, ITGA2, MARCKS, OXR1, FGF10, SEMA3E, DLK1, SHROOM2, SPIRE2, PLCH1, SGK1, SNAI2, FOXF2, AIFM2, MAF, PAIP2B, SNN, ITGB4, BSND, ITGA3, GPRASP1, S1PR2, NOTCH3, CNTFR, PGLYRP1, EMP2, BICD1, TMPRSS5, SH2D3C, OLFML2B, TWSG1, TUBB2B, PDK1, SRGN, GALNT3, KLF2, SLC1A3, MKRN1, KLHL21, ITLN1, SLC35B3, LRRC49, PLXNA2, ART3, IFT80, TSPAN13, RAB11FIP2, PLP2, ACOT7, PAFAH1B3, INSL6, SOAT1, EFHC1, DEPDC7, ZIC1, RORC, PLA2G7, CNP, SHC4, ITGA8, GLUD1, GPR88, RGMA, PXDN, TGFB2, RSPO3, MYD88, FLRT2, MSRB2, STOX1, TRIP6, REEP3, CRTAP, ASB4, TAMALIN, RELL1, CLDN9, PODXL, LRP2, ST6GALNAC2, OLFML1, UBTD2, FLNB, HMGN3, KCNA1, PERP, SMPX, SNCAIP, H2AC7, ZDHHC14, RAD51, PFKP, COL15A1, RHPN2, CMTM6, ZFP69, ATP10D, SOX10, EBF1, TMEM117, HECW2, MAP3K1, TRIM34, PALMD, FBLN2, SLC26A4, CDH11, MCM2, CD93, ABCG5, BOK, PLEKHG3, RAB25, ZDHHC7, HEY1, HELB, TMPO, TRIP13, RAB35, AURKA, HK1, SLCO2A1, SLC26A7, SEMA6B, NR2E1, TALDO1, IL1R1, CFAP263, SARDH, ANLN, KIRREL1, ATP6V1B1, SIL1, OSMR, IGF1, ATP8A1, ARSA, TMCC3, KCTD17, ARAP3, IFNGR1, LDLRAD3, TMEM26, ARHGAP19, DRC9, TSHZ3, CKAP2, VLDLR, CERS6, LGI4, ICAM1, SPSB4, SAMD5, OVOL2, TBC1D2B, CELF2, KIF22, KIF21A, PRKCA, IQGAP1, PTGES, DOK4, FOXD1, ABHD2, RARRES2, PMP2, SCAMP5, DKK3, TCF15, CERS4, SIPA1, NAV1, RAPGEF5, GJA1, SCARF2, CENPF, KRT7, H2BC12, H2BC15, CRISPLD1, SCG2, BCL11A, PRCP, ARHGAP20, SNX3, ADIPOR1, MCM5, GAS6, ALDH1A1, HDAC11, ITGA5, CASKIN2, SLC6A6, ABHD14B, PLVAP, SH3YL1, SFRP2, PSAT1, MAD2L1, LIMCH1, SPOCK3, WASF2, COL1A2, CPM, SCG3, RAPGEF4, RHBDF1, NTRK2, GALNT15, CASK, CEP55, RGS3, DYNLT1, SLC8A1, PLS3, RAPGEF2, TRIM2, CHST9, CLIP3
